Paper: PMC12849735
Gene lists read by software from the paper's tables and supplementary files (Rummagene). Names were converted to human gene symbols, whatever the organism studied; row order is not kept.

Column: 12864_2025_12449_MOESM1_ESM.docx-3-Primer_Name
Genes (10): DGAT1 CREBBP RELA PTP4A3 EP300 TP53 TRAPPC9 ACACA FASN KCNK9

Column: 12864_2025_12449_MOESM1_ESM.docx-5-Nearest_gene
Genes (47): SLC15A5 TRAPPC9 MAPK15 ZNF7 PTP4A3 KCNK9 RNF19A GRINA VPS28 ST3GAL1 LY6H LY6E LYNX1 ZBTB7B EPS8 MROH1 SPAG1 GBA1 OSR2 LYPD2 FBXO43 PYURF ZC3H3 SLC52A2 EFNA1 ADGRB1 PTK2 GPR20 ZNF623 CAPZA3 CREBL2 RGS22 COL22A1 PARP10 FAM135B MGST1 OPLAH PTPRO HMGCS1 FOXH1 LMO3 HERC6 TSNARE1 HERC5 DENND3 ARHGAP39 PLEKHA5
